Paper: PMC12404280
Source: Rummagene, which extracts columns of genes from supplementary tables. Genes are given as human symbols even where the study used another organism, and not in the table's order.

Column: FSB2-39-e70954-s004.xlsx-Sheet_1-Supplementary_Table_1_Identification_of_TFs_binding_the_Cers1_promoter_using_UCSC_and_GENECARD_database
Genes (58): IRF1, NHLH2, SMAD2, MYF6, SP8, TGIF1, MYCN, MEF2C, HSF1, KLF3, ZIC3, MEF2B, ZIC1, SP4, EGR3, ZNF682, EGR4, KLF10, TFAP2E, NR1D1, ZNF384, KLF16, ZNF148, SP1, GLIS3, MEF2D, PBX3, KLF2, RXRG, KLF4, SP9, SNAI3, KLF15, SMAD4, ESR1, MEF2A, KLF13, TCF4, REL, ZNF460, ZNF135, SMAD3, HSF2, PLAG1, ZBTB12, RARA, SNAI1, GLIS1, MAZ, TFAP2A, PKNOX1, KLF6, KLF5, VEZF1, SP3, KLF14, SP2, KLF11

Column: FSB2-39-e70954-s004.xlsx-Sheet_1-Unnamed_1
Genes (76): ZBTB20, ARID4B, HDAC1, SMC3, HNRNPL, ZNF48, MIER3, MNT, ZNF335, KAT7, RAD21, ZBTB8A, MGA, PRDM10, TFAP4, ZNF561, ZNF600, MIER2, NFIA, REST, RFX1, RXRB, ZSCAN9, EZH2, NFKBIZ, ZFHX2, ZGPAT, THAP11, GATAD1, GABPB1, UBTF, BCL6, MYNN, SP5, KLF8, RBFOX2, PHF8, KDM3A, NRF1, MAX, HIC1, NR2F6, ZBTB6, SOX5, L3MBTL2, MTA3, XRCC5, TRIM22, ZBTB2, ERF, AHR, KLF1, TFDP1, MXD3, TGIF2, ZFX, ZBTB5, POLR2A, CSDE1, ZNF580, BMI1, DEK, CREM, SAP130, MTA2, TEAD3, PATZ1, FOXA3, ZBTB26, SIN3A, MXD4, TAF1, ZKSCAN8, IKZF5, EGR2, MTA1

Column: FSB2-39-e70954-s004.xlsx-Sheet_1-Unnamed_2
Genes (5): CTCF, MYC, KLF9, EGR1, GLIS2
